Gene lists read by software from the paper's tables and supplementary files (Rummagene). Names were converted to human gene symbols, whatever the organism studied; row order is not kept.

Genes (9): TMEM150C, HBG2, MTARC1, ALAS2, TPT1, ARAP3, PELI3, KLHDC8B, RBM43
Column: fneur-06-00188.nxml--Gene_symbol
Caption: the start of VPA treatment revealed distinct gene expression profiles. Altogether, 11 of the **2**  Most significantly up- or down-regulated genes after exposure to valproateTPT1HBG2ARAP3RBM43ALAS2MOSC1KLHDC8BSNORD89PELI3TMEM150CC10orf25

Paper: PMC4553897
